Paper: PMC11914693
Gene lists read by software from the paper's tables and supplementary files (Rummagene). Names were converted to human gene symbols, whatever the organism studied; row order is not kept.

Column: 41598_2025_93674_MOESM1_ESM.docx-0-m6A
Genes (18): IGF2BP3, FTO, ALKBH5, VIRMA, ZC3H13, PRRC2A, YTHDF3, RBM15, RBM15B, METTL16, IGF2BP1, YTHDC2, YTHDF1, METTL3, YTHDF2, METTL14, IGF2BP2, WTAP

Column: 41598_2025_93674_MOESM1_ESM.docx-0-m5C
Genes (13): YBX1, NSUN5, NSUN7, ALYREF, NSUN3, DNMT3B, NSUN6, YTHDC1, DNMT1, NSUN4, TET2, DNMT3A, TRDMT1

Column: 41598_2025_93674_MOESM1_ESM.docx-0-m7G
Genes (34): AGO2, METTL1, NUDT3, SNUPN, EIF4A1, EIF4E, DCP2, WDR4, NUDT10, CMTR1, LSM1, NSUN2, NCBP2, TGS1, NCBP1, CMTR2, NUDT16, EIF4E3, IFIT5, NCBP3, LARP1, EIF4G3, EIF4E1B, CYFIP1, NUDT4B, EIF4E2, RNMT, NUDT4, NUDT11, GEMIN5, NCBP2L, RNGTT, DCPS, EIF3D

Column: 41598_2025_93674_MOESM1_ESM.docx-1-Gene
Genes (5): FN1, HMGA2, ACTB, S100A9, UCHL1
